Paper: PMC9106801
Source: Rummagene, which extracts columns of genes from supplementary tables. Genes are given as human symbols even where the study used another organism, and not in the table's order.

Column: 41419_2022_4898_MOESM1_ESM.docx-1-Genes
Caption: and overexpression (OE) of DMDRMR increased the transcriptional level of VEGFA (Figs. 1A and **S1A, B**)  Supplementary file
Genes (5): DAB2IP EZH2 GAPDH SMURF1 VEGFA
